Source: Rummagene, which extracts columns of genes from supplementary tables. Genes are given as human symbols even where the study used another organism, and not in the table's order.

Genes (258): ACADVL, ACKR3, ACVRL1, ADA, ADAM19, ADAMTS9, ADCY1, ADGRA2, ADM, ADORA2A, ADRA1B, ADRM1, AFAP1L1, AGRN, ANGPT2, ANGPTL2, ANLN, ANO1, ANXA6, APLN, AQP1, ARHGAP44, ARHGEF17, ASF1B, ASPM, AURKB, C1orf54, C3orf70, CALM1, CALU, CAV1, CBX2, CCDC85C, CCNB2, CCNF, CD248, CD276, CD34, CD36, CD40, CD93, CDC20, CDC45, CDCA5, CDCA8, CDH5, CDKN3, CDR2L, CDYL2, CENPN, CEP55, CETP, CHST1, CKAP2L, COL12A1, COL15A1, COL22A1, COL6A1, CPNE2, CRIP1, CRIP2, CSGALNACT1, CSPG4, DIPK1B, DLL4, DOCK1, DOCK6, DPYSL4, DYSF, E2F2, EBF2, ECM1, EDNRA, EFNA1, EHD2, EIF4E2, ENPEP, ESM1, ESRRA, ETS1, FAM124B, FAM174B, FAM219A, FEN1, FHOD1, FKBP1A, FOXM1, FRMD4A, FURIN, GAPDH, GINS2, GMPS, GNG11, GPC1, GPR3, GPX7, GRAP, GRPEL2, GSTT2, GUCY1A1, GUCY1B1, GUK1, GZMB, H2AX, HEYL, HIGD1B, HLX, HNRNPAB, HSD11B2, HYOU1, ICAM2, INHBB, INKA1, INKA2, INPP4B, INPP5A, ITGA1, ITGA5, ITPKB, KCNF1, KCNJ2, KCNJ8, KCNN2, KDELR2, KIF20A, KIT, LAMA4, LAMB1, LARGE1, LBH, LINGO1, MAP3K7CL, MARCKSL1, MCAM, MCM2, MCM3, MCM4, MMP15, MMP9, MSN, MTCL2, MTSS1, MYADM, MYL4, MYO1B, NCAPG, NES, NETO1, NID2, NME1, NOTCH3, NOX4, NPNT, NRIP3, NRXN2, NT5DC2, OLFML2A, OLFML3, P3H1, PAQR4, PARVB, PCBP4, PCDH12, PCDH18, PCLAF, PDCD5, PDE1A, PDGFB, PECAM1, PFKP, PGAP6, PHGDH, PHLDA2, PIMREG, PIP5K1C, PLCXD1, PLEK2, PLEKHG1, PLVAP, PLXNA2, POC1A, PON3, POPDC2, PPEF1, PPIAL4A, PRC1, PRMT2IP, PTK2, PTP4A3, PTPRE, PTPRM, PXDN, RACGAP1, RASL12, RASSF2, REM1, RFLNB, ROBO4, RPL29, RPS24, S100A4, SCAMP5, SCHIP1, SEC61G, SEMA3F, SERPINH1, SH2B3, SH2D3C, SH3PXD2B, SIPA1L2, SLC45A4, SLC9A1, SMTN, SNRPB, SOX7, SPC24, SPP1, SPRY4, SRC, STEAP1, STIP1, STK10, STK32B, STMN1, TACC2, TAFA3, TAGLN2, TBXA2R, TFPI, TGFB3, THY1, TIPE1, TK1, TLE5, TMEM204, TMSB15A, TNFAIP1, TNFAIP6, TNFRSF4, TP53I11, TPPP3, TPX2, TRIB3, TROAP, TTK, TUBB, TUBB4B, TUBB6, TUBG1, UBE2C, UBE2T, UBR7, UBTD1, UCK2, UNC5A, UQCC2, WLS, ZWINT
Column: 13148_2023_1619_MOESM2_ESM.xlsx-fc_0_5-Genes_down-regulated_during_inactive_FVM
Caption: Additional file 2: List of all gene sets. (1) DEGs obtained from the GSE60436 dataset in the active FVM compared with the normal retina; (2) DEGs obtained from the GSE60436 dataset comparing the active and inactive FVM; (3) DMGs in the GSE57362, hypomethylated genes; (4) DEGs in the GSE158333 dataset, TET2-related genes

Genes (365): A4GNT, ABCC12, ABCC6, ACCSL, ACE, ACOT1, ACOT4, ACOT6, ACTC1, ACTG2, ADAMTS8, ADAP2, ADCY7, ADH7, AFP, AGO4, AKR1D1, ALDH3A1, ALOX12B, ALOX15, AMHR2, AMPD3, ANGPTL4, ANKRD13D, ANO4, AOC1, AQP2, AQP5, ARHGAP10, ARHGDIB, ARHGDIG, ARL14EPL, ARL4D, ASB5, ASPA, ATG9B, ATP1A3, ATP2B2, AVIL, BAAT, BMAL2, BMP6, BST1, C1RL, CABP7, CACNA1S, CACNA2D2, CALR3, CAMK2B, CAMKMT, CASQ1, CBLN3, CCDC69, CCDC74A, CD5, CD68, CDH17, CEBPA, CHADL, CHAT, CHDH, CHRNA1, CHST3, CIMIP2B, CISD3, CLCA1, CLRN3, CMKLR2, CNFN, COL17A1, CORO1A, CPN1, CREG2, CRISP2, CRYAA, CSF1R, CST6, CXCL3, CYB561, CYP11A1, CYSTM1, CYTH1, DACT2, DAZL, DDC, DIPK1B, DMKN, DMP1, DMRTA2, DMRTC2, DNAH17, DPPA2, ECEL1, ECM1, EFNA1, EGLN3, ELMOD1, EMID1, EPGN, EPHA2, EPHX4, EPS8L2, ERMAP, EVI2A, FA2H, FBP2, FCGBP, FCGR2B, FES, FETUB, FGFBP1, FKBP6, FOXA3, FRRS1, FXYD2, GALNT12, GALNT15, GARIN1B, GATM, GDF15, GDF3, GDF7, GDPD3, GLI1, GLIPR1, GLOD5, GOT1L1, GP1BA, GPA33, GPER1, GPNMB, GPR143, GPR161, GPR27, GPRC5C, GRAMD2A, GRAP, H1-6, H4C3, HAPLN3, HCAR2, HDAC6, HEYL, HLX, HORMAD1, HOXA11, HOXD11, HOXD13, HOXD9, HRCT1, HSD17B14, HSPB2, HSPB3, HTR2B, IGFBP6, IL34, IRF7, ISG15, ITGAL, ITGAM, ITGB4, ITPK1, ITPR3, ITPRID1, KANK3, KCNJ14, KCNU1, KCTD4, KL, KLHL30, KLHL38, KPNA7, KRT18, KRT8, KRT83, L1TD1, LAMA3, LAPTM5, LGALS3, LGALS7, LMOD2, LONRF2, LRRC31, LRRTM2, LTK, LY6D, LY6G6C, LY6G6D, LY6G6F, LY75, LY9, LY96, M1AP, MACC1, MARVELD2, MBOAT1, MGST2, MINDY1, MISP, MPEG1, MROH6, MSLN, MST1, MST1R, MTMR7, MUSK, MYOM3, MYOZ2, NAV3, NECTIN4, NEU3, NF2, NIPAL2, NKX6-2, NMNAT3, NOD1, NPPB, NPTX1, NPVF, NR1H4, NRAP, OAS3, OTOP2, OTUD6A, P2RX7, P4HTM, PARP14, PARVB, PAX9, PCDHGA10, PDCD1LG2, PDCL2, PDE6H, PEG10, PET117, PGA5, PGBD5, PHYHIP, PIGR, PIPOX, PIR, PIWIL2, PJVK, PKP1, PLA2G4E, PLAC1, PLBD1, PLCG1, PPM1H, PPP1R14A, PRR13, PTH2R, PTPRE, PTPRU, RAB7B, RAMP2, RAP1GAP, RAPGEF3, RBP2, RNF125, RNF183, ROBO3, RTKN, RTKN2, RTP4, SAMD10, SCARA5, SCML4, SCNN1A, SCX, SEMA6B, SHE, SHISAL2B, SHTN1, SIGIRR, SLC11A1, SLC13A3, SLC16A11, SLC17A2, SLC25A45, SLC27A1, SLC28A1, SLC2A6, SLC47A1, SLC5A9, SLC6A7, SLC7A3, SLIT1, SLPI, SMCO4, SMYD1, SNCG, SNX20, SPATA13, SPATA20, SPN, SPOCK2, SRD5A1, SRGN, SST, STAC2, STRIP2, SYBU, SYNE2, SYPL2, SYT7, TACR2, TAFA5, TAS1R3, TBC1D30, TBX4, TCN1, TEAD4, TEX11, THEM6, THPO, THRSP, TIGIT, TLR4, TM4SF19, TMC8, TMEM130, TMEM171, TMEM184A, TMEM239, TMEM71, TMEM88, TMEM91, TMPRSS13, TMPRSS5, TNFSF4, TNNT1, TPH2, TRIM29, TRIM43B, TRPC5OS, TRPV1, TRPV2, TRPV5, TSPAN15, TSSK6, TTLL10, TTLL11, TTLL6, TUFT1, TULP2, TXLNB, TYRP1, UGT1A1, UNC79, USH1C, VAX2, VEPH1, VIT, VTCN1, WFDC2, WFDC5, WNK4, WNT7B, XAF1, XDH, XIRP1, ZBTB20, ZMAT4, ZMYND15
Column: 13148_2023_1619_MOESM2_ESM.xlsx-fc_0_5-Tet2-related_genes

Paper: PMC10765922
